Paper: PMC8517228
Source: Rummagene, which extracts columns of genes from supplementary tables. Genes are given as human symbols even where the study used another organism, and not in the table's order.

Column: Table_2.xlsx-TargetScan-Target_genes_of_miR-204_predicted_using_TargetScan
Caption: Through the analysis of target mRNAs of miR-204 (**Supplementary Table S2**)  Click here for additional data file
Genes (237): ABI2, ABLIM1, ABRAXAS2, ACOT13, ADD3, AGO2, AGPAT4, AKAP1, AMN, ANKRD13A, ANKRD13C, AP1S2, AP3M1, AP5M1, ARL8B, ASXL3, ATF2, ATG7, ATXN1, BCL11B, BCL9, BIRC6, BLMH, BMPR1A, CACNG2, CAPRIN1, CCDC6, CCND2, CCNT2, CD2AP, CDH11, CDH2, CERS6, CORO1C, CPEB4, CPNE8, CREB5, CSE1L, CTNNBIP1, DCX, DLG1, DLG5, DNAAF9, DNAJC13, DST, DVL3, DYNC1LI2, DYRK1A, EEF1E1, ELAVL2, ELAVL4, ELF2, ELL2, EPC2, EPHA5, EPHA7, EPHB2, EPN2, ERBIN, ERG, ESRRG, EVX2, EXOC6B, EZR, FAM107B, FAM168B, FARP1, FAT3, FBN2, FBXW7, FGF18, FGF20, FMC1-LUC7L2, FOXC1, FOXK2, FOXP2, FRS2, FZD8, GABRB2, GAPVD1, GET4, GPBP1L1, GPM6A, GPR176, GPRC5B, HAPSTR1, HDAC9, HECW2, HMGA2, HMGB1, HOXA3, IGF2BP3, IGF2R, INO80D, IPO5, IRF2BP2, ITPR1, JARID2, JPH3, KCNA1, KCNC2, KCNQ3, KHDRBS1, KHDRBS3, KIF2A, KLF3, KLHL13, KLHL9, KTN1, LARGE1, LARP4B, LCOR, LDLRAD4, LEMD3, LGR4, LNPEP, LRP12, LSM14A, LUC7L2, LYRM2, MAP1B, MAPRE2, MEIS1, MEIS2, MFF, MGAT3, MOCS2, MON2, MTMR7, MVB12B, MYO10, MYO6, MYT1L, NBEA, NCOA7, NEUROG2, NFAT5, NFATC3, NFIA, NIPBL, NMT1, NOS1AP, NOVA1, NPAS3, NR3C1, NR3C2, NRARP, NRBF2, NRP1, PDE4D, PDS5A, PICALM, PIP4P2, PLCB1, POLR2F, POU3F3, PPARGC1A, PPP1CC, PPP2R2C, PPP3R1, PPP3R2, PSMG1, PTGR3, PTPRD, PTPRG, PUM2, RAB22A, RALGAPA1, RANBP6, RAP2C, RAPGEF6, RBM24, RBM38, RCOR1, RERE, RHOT1, RICTOR, RNF150, ROR1, RPS6KA3, RPS6KA5, RREB1, RUNX1T1, RUNX2, SALL4, SCML2, SCRT2, SGCZ, SH3PXD2A, SIN3A, SIRT1, SKI, SLC16A6, SLC25A21, SLC35B3, SLC45A4, SLC4A4, SOX11, SOX4, SPRED1, SRP19, SRPK2, SSBP3, ST7, STOX2, SYNCRIP, TBL1X, TCF12, TENT5A, TET2, TFAP2A, TFAP2B, THSD4, TMEM64, TMOD3, TNRC6B, TOX3, TP53INP1, TPM3, TPPP, TRIM71, TRIP12, TRPM3, TRPS1, USP47, VWA8, XRN1, YARS1, YWHAZ, ZBTB20, ZBTB34, ZCCHC24, ZEB1, ZFHX3, ZFHX4, ZNF423, ZNF521

Column: Table_2.xlsx-miRDB-Unnamed_3
Caption: Through the analysis of target mRNAs of miR-204 (**Supplementary Table S2**)  Click here for additional data file
Genes (888): AACS, AASS, ABCG1, ABHD18, ABHD2, ABL2, ABLIM1, ABRAXAS2, ACER3, ACOD1, ACOX3, ACSL4, ACSS2, ACTR1A, ADAMTS15, ADAMTS5, ADAMTS6, ADAMTS9, ADAMTSL2, ADGRL3, ADHFE1, ADPRH, ADPRS, ADRA2C, AFDN, AFF1, AGBL4, AGPAT2, AGPAT4, AHI1, AKAP1, AKR1A1, AKR1E2, ALDH1A1, ALDH6A1, ALKBH1, ALOX5, AMER2, ANAPC10, ANAPC4, ANGEL1, ANGPTL7, ANKFY1, ANKMY2, ANKRD13A, ANKRD13C, ANKRD22, ANKRD27, ANKRD6, ANO6, AP1S2, AP2A2, AP2B1, AP3M1, APC, APCDD1, APPBP2, APPL1, ARB2A, ARC, ARFGAP1, ARHGAP26, ARHGAP45, ARHGAP6, ARHGEF3, ARHGEF33, ARHGEF38, ARHGEF7, ARL13A, ARL15, ARL3, ARL5A, ARL8B, ARRDC3, ARRDC4, ARSJ, ARV1, ARVCF, ASB9, ASPNAT, ASXL2, ASXL3, ATF2, ATG7, ATP10B, ATP6V1C1, ATP7B, ATP8A1, ATP8A2, ATP9A, ATRN, AUH, BBS9, BCAT1, BCDIN3D, BCL11A, BCL9, BCL9L, BCLAF3, BCR, BDNF, BHLHE22, BICC1, BICDL1, BIN1, BIRC6, BLMH, BMF, BMP10, BMPR1A, BNIP1, BRAF, BRD1, BRMS1L, BTAF1, BTF3L4, BYSL, C11orf97, C14orf132, C2CD2, C2CD2L, CA10, CA5B, CA8, CACNA2D2, CACNB2, CAMK1D, CAMK2N1, CANX, CAPN6, CAPN9, CAPRIN1, CAVIN2, CBLN2, CBS, CBX6, CBX7, CCDC110, CCDC39, CCDC50, CCDC6, CCDC78, CCDC88A, CCDC92B, CCND1, CCND2, CCNJ, CCNT2, CCSER1, CD2AP, CD93, CDC123, CDC73, CDH11, CDH22, CDH5, CDK15, CDKL5, CDKN1B, CEP85L, CETN3, CFAP97, CGGBP1, CGNL1, CHCHD5, CHD3, CHIC2, CHN2, CHORDC1, CHST4, CIB3, CIT, CLASP1, CLCN4, CLCN6, CLDN1, CLDN34, CLMN, CLMP, CLRN3, CLVS2, CMTM4, CNOT6L, COL21A1, COL27A1, COLQ, COMMD10, CORO1C, COX10, CPED1, CPLX2, CRB2, CREB3L2, CREB5, CRHR2, CRKL, CRTAM, CSE1L, CSMD3, CSNK2A2, CSTF3, CTNNBIP1, CTNND2, CTNS, CTSC, CYSLTR2, DCUN1D3, DCX, DDX6, DECR1, DENND1B, DENND5A, DENND5B, DESI2, DHX57, DIO2, DLG1, DLG5, DLX1, DLX5, DMTF1, DNAH12, DNAJC11, DNAJC13, DNAL1, DNMT3B, DNTT, DOK6, DPM2, DPY19L3, DSCAM, DSG4, DUSP23, DVL2, DYRK3, EBAG9, ECE1, EDN2, EEF1E1, EEIG1, EFNA5, EGLN3, EIF2AK3, ELAVL2, ELFN1, ELL, ELL2, ELMOD2, EMB, EML5, ENTPD3, EPGN, EPHA5, EPHA7, EPHB1, EPHB2, EPS8L2, ERBIN, ERC1, ERG, EXOC6B, EXOSC10, EZR, F2RL3, FAM107A, FAM117B, FAM13C, FAM151B, FAM168B, FAN1, FANCF, FANCL, FARP1, FBN2, FBXL17, FBXO32, FBXO45, FBXW7, FCHSD2, FER, FGF10, FGF20, FHL2, FHOD3, FMN1, FNBP1L, FOXRED2, FRMPD4, FRS2, FSHB, FSTL1, FUT9, FYCO1, GABRA1, GABRD, GABRG1, GABRG2, GALNT17, GAN, GANC, GAPVD1, GBF1, GEN1, GET4, GFPT2, GGACT, GGT1, GJA8, GK, GLDN, GLI2, GLIS3, GLMP, GLRB, GMFB, GMIP, GNB1L, GNPDA1, GOPC, GORASP1, GOSR1, GPAT3, GPBP1L1, GPC1, GPD1L, GPD2, GPER1, GPHRB, GPR12, GPR132, GPR176, GPR19, GPR63, GPRIN3, GPX8, GRAMD1B, GRB14, GRIA1, GRIK4, GRIN2B, GRPEL2, GSDME, GUCY1A2, GUSB, GZF1, HAPLN1, HAPSTR1, HCN1, HDAC9, HEATR5B, HEBP1, HGSNAT, HHATL, HIVEP3, HMGCR, HNMT, HOOK3, HORMAD2, HOXD10, HSF5, HSPA2, HVCN1, HYCC1, IDNK, IDS, IGDCC3, IGF2R, IGFALS, IGSF9B, IL36R, ING5, INO80, INO80D, INPP4A, INPP4B, INSIG1, INTS2, IPO5, IRAG1, IRF2BP2, IRF6, ISL1, ITGA2, ITPR1, ITPR2, ITPRIP, JAG2, JAKMIP2, JOSD1, JPH3, KATNAL1, KBTBD13, KBTBD8, KCNB2, KCNH1, KCNJ6, KCNK9, KCNQ2, KCNQ5, KCNS3, KCNT2, KCTD5, KDSR, KHDC4, KHDRBS1, KHDRBS3, KIAA0319L, KIAA0930, KIF1C, KIF2A, KIFBP, KIFC2, KLC1, KLC4, KLF12, KLF3, KLHL21, KMT2C, KTN1, LAMP1, LAMP2, LARGE1, LARP4B, LCMT2, LDB3, LGI2, LGR4, LHX1, LHX4, LIMA1, LIN54, LMBR1L, LMTK1, LMTK2, LPAR1, LPCAT2, LPGAT1, LRP2, LRP4, LRRC49, LRRC66, LRRFIP1, LRRN4, LRRTM1, LRRTM3, LYG2, MACC1, MAFK, MAGI1, MALSU1, MAN1A1, MAN1B1, MAP1LC3B2, MAP3K10, MAP4K5, MAP6D1, MATN1, MATN3, MBNL1, MBOAT2, MCEE, MCF2L, MCU, MCUR1, MEGF9, MEIS2, METTL14, MFN2, MFSD1, MGAT3, MIA2, MIB1, MICAL2, MICU2, MLF1, MMP16, MMUT, MOB4, MON2, MPP3, MRPL3, MRPL53, MRPS7, MSRB3, MTMR1, MTMR6, MTMR7, MTMR9, MVB12B, MYCT1, MYO16, MYOCD, MYT1, NAGA, NAPG, NAV3, NAXD, NBEA, NCOA3, NDST3, NDUFAF7, NEBL, NEO1, NEURL1, NEXMIF, NFATC3, NHLRC3, NHS, NOD1, NOVA1, NOX3, NOX4, NR3C1, NR3C2, NRBF2, NRIP1, NRXN1, NSD3, NSG2, NSUN3, NTM, NTN4, NTRK2, NUAK1, NUBP2, NUDCD2, NUMB, NUP210, OAZ2, OLFM1, ONECUT1, ONECUT2, ONECUT3, OPA1, OPN5, OPRK1, OR10AC1, OSBPL3, OSGIN2, OTUD7A, OTULINL, OXCT1, P2RX4, P2RY14, P3H2, PABPN1L, PAK3, PAN3, PARP11, PARP14, PATZ1, PBLD, PCLO, PCSK5, PDCD4, PDE1C, PDE3A, PDHX, PDS5A, PDZK1IP1, PEMT, PFKFB2, PGM3, PGPEP1L, PHEX, PHKB, PIAS1, PICALM, PIGF, PIGZ, PIK3IP1, PIP4K2B, PIP4P2, PISD, PLA2G15, PLD4, PLEKHO1, PLXDC2, PLXNA2, PMM2, PNLDC1, PNPLA3, PNRC2, POLE3, POMC, POMGNT1, POU3F3, PPP1CC, PPP1R2, PPP1R3B, PPP1R8, PPP2R2C, PPP3R1, PPP4R3B, PRDM10, PRELID3A, PRELP, PRKD1, PRKG1, PRR35, PRR5L, PRTG, PTDSS2, PTPN21, PTPRD, PTPRG, PTPRJ, PTPRT, PUM2, PURA, PXDN, QSOX2, RAB10, RAB11FIP3, RAB22A, RAB23, RAB24, RAB28, RAB2B, RAB33B, RABGAP1L, RAD51AP1, RAD51B, RALGAPA1, RALGPS1, RALGPS2, RAP1B, RAP1GAP2, RAP2A, RAPGEF2, RAPGEF4, RAPGEF5, RASA3, RASGEF1A, RBFOX3, RBM24, RBM33, RCBTB2, RCN2, RCOR1, RECQL, REEP2, RERE, RERGL, RHBDL3, RHOJ, RHOT1, RHOV, RHPN1, RICTOR, RIMKLB, RIMS2, RIT2, RITA1, RNF128, RNF138, RNF150, RNF152, RNF170, RNF180, RNMT, RO60, RP9, RPL35A, RPP40, RPRD1A, RPRD1B, RPS19BP1, RPS6KA3, RPS6KA5, RSPH14, RTF1, RUBCN, RUNDC3B, RUNX1T1, SALL3, SALL4, SAMD11, SAMD12, SAMD4A, SASH1, SBNO2, SCML2, SCNN1G, SCRG1, SDHA, SDR42E2, SEC61A2, SEC63, SERINC2, SF3B5, SFMBT1, SGK2, SGO1, SH3BGRL, SH3BP5, SH3PXD2A, SHISA5, SHISAL1, SIK2, SIPA1L2, SIRT1, SKA3, SKI, SKIDA1, SLC10A7, SLC12A7, SLC12A8, SLC13A4, SLC16A6, SLC18A2, SLC1A2, SLC1A6, SLC1A7, SLC24A2, SLC25A22, SLC26A1, SLC2A13, SLC35B3, SLC35F3, SLC38A12, SLC38A7, SLC38A9, SLC39A8, SLC39A9, SLC40A1, SLC49A4, SLC4A8, SLC51B, SLC66A3, SLC6A12, SLC75A1, SLC7A6, SLC9A7, SLCO5A1, SLIT3, SLITRK6, SMAD9, SMG7, SMIM19, SMS, SMYD3, SNAP47, SNAPIN, SNX8, SOCS6, SOX13, SOX21, SPECC1, SPINT1, SPOPL, SPRED1, SPRED2, SPRY3, SPTY2D1, ST7, ST8SIA1, STOML3, STON2, STOX2, STX18, STXBP5, SULF1, SYT14, SYT9, SYTL5, SZRD1, TAB2, TADA2B, TANC2, TAOK1, TBC1D1, TBC1D14, TBC1D4, TBC1D9, TBCEL, TBX15, TCF12, TDRD9, TDRP, TENT5A, TERF1, TET2, TFAP2A, TFAP2B, TFCP2L1, TFIP11, TGFBR3, TGM4, THAP9, TIMM23B, TIMP4, TLN2, TM2D1, TM6SF1, TMED8, TMEFF1, TMEM106C, TMEM120A, TMEM163, TMEM164, TMEM184A, TMEM41B, TMEM50B, TMEM63C, TMEM70, TMEM86A, TMOD2, TMOD3, TMX4, TNFSF10, TNFSF13B, TNFSF4, TNRC6B, TNXB, TOM1L2, TOMM70, TOX3, TP53INP1, TP53TG5, TPD52L1, TPM3, TPPP, TPRA1, TPRG1L, TRAM2, TRIP11, TRIP12, TRMT13, TSPAN5, TTBK2, TTC13, TTL, TTYH3, TUB, UBA2, UBE3A, UBN1, UBR1, UBR3, USP3, USP46, VASH1, VAT1, VCAM1, VCL, VGLL3, VIPR1, VWA5A, WASHC4, WDR26, WDR33, WEE1, WNT5B, WNT9B, WSCD1, WWC3, XKR6, XRN1, XYLT1, ZBTB20, ZBTB34, ZBTB44, ZBTB49, ZBTB7C, ZC3H7B, ZC3HAV1, ZCCHC24, ZDHHC12, ZDHHC17, ZDHHC3, ZFHX3, ZFHX4, ZFYVE26, ZFYVE28, ZMAT4, ZMAT5, ZMIZ1, ZMYND12, ZNF280D, ZNF319, ZNF365, ZNF384, ZNF423, ZNF521, ZNF592, ZNF800, ZNRF3

Column: fcell-09-736749.nxml--Unnamed_0
Caption: was used in this study. The primers used in this study are listed in **Table 2**  Primers used for the qPCRcircFNDC3ALMYODMYOGMYHCCCND1CCND2PCNACDK2β-actinGAPDHmiR-204U6
Genes (8): CCND1, CCND2, CDK2, GAPDH, MYH6, MYOD1, MYOG, PCNA

Column: Table_3.xlsx-Sheet1-Unnamed_0
Caption: miR-204 by these three websites (Figure 7A). Combined with the analysis results of KEGG (**Supplementary Table S3**)  Click here for additional data file
Genes (34): AKAP1, AP1S2, ATF2, BCL9, BIRC6, CTNNBIP1, EPHA5, EPHA7, EPHB2, FAM168B, FARP1, FBN2, FRS2, GPBP1L1, ID1, ITPR1, KLF3, MON2, NBEA, NOVA1, NR3C2, NRBF2, PUM2, RAB22A, RBM24, RERE, RHOT1, RPS6KA5, SCML2, SPRED1, ST7, TCF12, TMOD3, XRN1
